Gene lists read by software from the paper's tables and supplementary files (Rummagene). Names were converted to human gene symbols, whatever the organism studied; row order is not kept.

Genes (6): CD69, CR2, FAS, FCER2, NT5E, PTPRC
Column: fimmu-11-00828.nxml--Specificity
Caption: B cells were characterized using specific antibodies listed in **Table 1**  Antibodies used for B cell characterizationB220CD21CD23CD69CD73CD95GL7IgDIgMCD45

Paper: PMC7205023
